Paper: PMC11863264 (part 3 of 3)
Source: Rummagene, which extracts columns of genes from supplementary tables. Genes are given as human symbols even where the study used another organism, and not in the table's order.

Column: NIHMS2051748-supplement-Supp_Tab___Fig.xlsx-Supplemental_Table_S1-Unnamed_25
Genes (1501): AAK1, AASDH, AASDHPPT, ABCA7, ABCB7, ABCC5, ABCD3, ABCF2, ABHD1, ABHD14B, ABI3BP, ABLIM1, ABLIM2, ABLIM3, ACAA1, ACACA, ACAT1, ACIN1, ACP4, ACSF2, ACSF3, ACSL5, ACSL6, ACSS3, ACTN4, ACTR1A, ACTR6, ACVR1, ADAM11, ADAM15, ADAMTS13, ADCY5, ADCYAP1R1, ADGRB2, ADGRB3, ADGRE5, ADGRG6, ADGRL2, ADGRV1, ADORA1, ADPRH, AFDN, AFF2, AFF3, AFF4, AFG1L, AFMID, AGAP3, AGBL5, AGO1, AGPAT4, AHCYL2, AIFM2, AIMP1, AK8, AKAIN1, AKAP11, AKAP6, AKIRIN1, AKR1E2, AKT1S1, ALCAM, ALDH3A2, ALDH3B1, ALDOA, ALG6, AMDHD2, ANAPC15, ANAPC7, ANGEL2, ANKIB1, ANKRD12, ANKRD13B, ANKRD24, ANKRD34A, ANKRD42, ANKRD50, ANKS1A, AP1B1, AP1G2, AP1S2, AP4E1, AP4M1, AP5M1, APBB1, APBB2, APBB3, APLP1, APRT, ARCN1, AREL1, ARFGAP1, ARFGEF1, ARFGEF2, ARHGAP12, ARHGAP27, ARHGEF1, ARHGEF11, ARHGEF18, ARHGEF9, ARIH2, ARL14EP, ARL6, ARL6IP1, ARMC2, ARMCX1, ARMCX2, ARSG, ARSL, ASAP1, ASB13, ASH1L, ASPSCR1, ATE1, ATF6B, ATG101, ATG4A, ATG4D, ATG7, ATL1, ATM, ATP10A, ATP10D, ATP11B, ATP11C, ATP1A2, ATP2A2, ATP2A3, ATP2B2, ATP5F1C, ATP9B, ATRX, ATXN1, ATXN10, ATXN2, ATXN2L, ATXN7, AXIN1, B3GALNT1, B3GAT1, B3GAT3, B4GALT3, B4GALT5, BABAM2, BACH1, BAIAP2, BCAS1, BCL11A, BCL2L11, BCL9, BCL9L, BCO2, BDP1, BEND6, BEST1, BFAR, BGLAP, BIN1, BMF, BOC, BOK, BPNT1, BRD2, BRD4, BRD9, BRPF1, BSCL2, BTBD19, C1QC, C2CD5, CA9, CACNA1A, CACNA1C, CACNA1D, CACNA1F, CACNA1G, CACNA2D1, CADPS, CADPS2, CALCB, CALD1, CALU, CAMK1G, CAMKK2, CAMSAP3, CAPN15, CAPRIN2, CAPS2, CARF, CARHSP1, CARNMT1, CARS2, CASP2, CASTOR1, CATSPERG, CBFA2T3, CBX5, CCAR1, CCDC12, CCDC120, CCDC136, CCDC138, CCDC14, CCDC149, CCDC150, CCDC158, CCDC159, CCDC18, CCDC181, CCDC191, CCDC40, CCDC82, CCL25, CCM2, CCM2L, CCND3, CCNDBP1, CCNH, CCNJ, CD1D, CD200, CD47, CD55, CDC25B, CDC45, CDCA7L, CDH18, CDHR1, CDIP1, CDK12, CDK15, CDK20, CELF2, CELF4, CEMIP, CENPQ, CEP126, CEP162, CEP250, CEP44, CEP89, CFAP206, CFAP210, CFAP263, CFAP46, CFAP54, CFAP61, CFAP69, CHD1L, CHD5, CHFR, CHRNA5, CHST1, CHST10, CHTF18, CHTOP, CHUK, CIPC, CIRBP, CKMT1A, CLASP1, CLCC1, CLK3, CLK4, CLMP, CLN3, CLN6, CLP1, CLPTM1L, CLTA, CMC2, CMKLR2, CMTM7, CNDP2, CNEP1R1, CNOT1, CNOT10, CNOT3, CNOT6, CNTFR, COASY, COBLL1, COCH, COG1, COG3, COG6, COL11A2, COL13A1, COL20A1, COL27A1, COLEC10, COPS8, COQ6, CORO6, CPA6, CPB2, CPNE3, CPNE9, CPSF6, CPSF7, CPXM1, CRAT, CREB1, CREB5, CRTAC1, CSAD, CSNK1D, CSPP1, CTSB, CTSH, CTSV, CUL7, CUX2, CWC25, CYLD, CYRIB, DAB1, DAG1, DAZAP1, DBF4, DCAF8, DCP1B, DCTN3, DCUN1D2, DDHD1, DDX11, DDX25, DDX39B, DECR2, DENND1A, DEPDC5, DERL3, DGKZ, DGUOK, DHX37, DIAPH2, DLC1, DLEC1, DLG1, DLG3, DLGAP4, DLST, DMD, DMTF1, DNAH10, DNAH17, DNAH9, DNAI7, DNAJB11, DNAJB12, DNAJB13, DNAJB2, DNAJB6, DNAJC10, DNASE1, DNM2, DOCK6, DOP1A, DPF3, DPH6, DPP9, DPY19L2, DPY19L4, DRC12, DSC2, DTNB, DTX2, DTX3, DTYMK, DUOX1, DUSP11, DUSP22, DYRK1A, DYSF, DZANK1, EBP, ECE1, ECE2, ECHDC2, EDRF1, EEF1AKMT2, EEF1AKMT3, EFCAB5, EFCC1, EFHC2, EFR3B, EGFL7, EGFL8, EHBP1L1, EHMT1, EIF2AK4, EIF4A2, EIF4E2, EIF4G1, EIF4G3, EIF5A2, ELFN2, ELMO1, ELMO2, ELN, EMC2, EMCN, EMID1, ENAH, ENKUR, ENOSF1, ENOX2, ENTPD5, ENTPD6, EP400, EPB41, EPB41L1, EPB41L2, EPB41L3, EPB41L4A, EPHB6, EPS15L1, ERAL1, ERBIN, ERC2, ERI2, ERI3, ERMARD, ESRRG, ETV4, EVI5, EVI5L, EVL, EXOC3, EXOSC2, EXOSC9, EYA1, FAAP20, FAF2, FAIM, FAM117A, FAM131B, FAM178B, FAM204A, FAM216A, FAM219A, FAM234A, FAM76B, FAM8A1, FANCA, FANK1, FAP, FASTKD1, FASTKD3, FBRSL1, FBXL19, FBXL2, FBXL20, FBXL6, FBXO41, FBXO48, FBXO6, FBXW10B, FBXW11, FCHO1, FCHO2, FCSK, FDX1, FDXR, FGD2, FGF5, FGFR1OP2, FHIP2B, FKBP7, FKTN, FLNA, FLNB, FLYWCH1, FMN2, FMR1, FNBP1, FNDC5, FNIP2, FOXN3, FOXP1, FOXRED1, FRA10AC1, FRMD5, FSD1L, FSIP1, FUBP3, FXYD5, FXYD7, FZD3, GABBR1, GABPA, GAK, GALNT1, GALNT6, GANC, GAPVD1, GARIN5A, GARNL3, GARRE1, GAS2L3, GASK1B, GATAD2A, GBGT1, GCFC2, GCNT1, GFRA2, GGACT, GGNBP2, GGTA1, GID8, GIMAP5, GINS2, GIPC1, GIT2, GLRB, GLRX2, GLRX3, GLT8D1, GNAS, GNG7, GNPTAB, GNPTG, GPAA1, GPANK1, GPATCH8, GPR107, GPR137, GPR176, GPR85, GPRASP1, GPX8, GRIN2B, GRIP1, GRK4, GRM7, GSAP, GSE1, GTF3A, GUCD1, GUF1, GULP1, GYG2, HAAO, HACD4, HACE1, HACL1, HADH, HAP1, HAX1, HCK, HDAC10, HDAC3, HDLBP, HEATR3, HEATR5A, HECTD4, HEMGN, HEMK1, HEPACAM2, HEPH, HERC5, HEY1, HFM1, HGS, HHAT, HHIP, HHIPL2, HIVEP1, HIVEP2, HMBS, HMGB3, HMGCL, HMGN3, HNMT, HNRNPA2B1, HNRNPC, HNRNPDL, HNRNPH1, HOMER3, HP1BP3, HPS4, HS6ST3, HSCB, HSD11B1, HSD11B1L, HSDL1, HSF1, HSPA12B, HSPBAP1, HSPG2, HUS1, HYI, HYKK, ICA1L, ICE2, IFI44L, IFRD1, IFT57, IFT74, IFT81, IGF1, IKZF1, IKZF4, IL10RB, IL11RA, IL12RB1, IL4R, ILF3, IMMP1L, IQSEC2, IRF5, ITGAE, ITIH4, JADE3, JAK2, JAKMIP3, JMJD1C, JMJD7, JOSD2, KATNAL1, KAZN, KBTBD3, KBTBD8, KCNC2, KCNC3, KCNJ4, KCNK10, KCNMA1, KCNQ2, KCTD17, KDM5C, KDM6A, KDM6B, KHDRBS2, KHDRBS3, KIAA0232, KIAA0513, KIAA1217, KIAA1549L, KIF1B, KIF23, KIF9, KIFAP3, KIFC2, KLC2, KLF8, KLHDC3, KLHL24, KLHL5, KMT2C, KPTN, KRABD3, LAMTOR3, LARP4, LCN15, LDAF1, LEKR1, LEMD3, LEPROT, LETM1, LFNG, LIG3, LIMCH1, LIMK2, LIMS2, LINS1, LLGL2, LMNA, LMO7, LNP1, LRP8, LRRC23, LRRC34, LRRC3B, LRRC4C, LRRC56, LRRC7, LRRC71, LRRC8A, LSAMP, LSM4, LSP1, LST1, LTB, LTBP4, LTO1, LUC7L, LUC7L3, LY6H, LYN, LZIC, LZTS3, MAB21L3, MADD, MAEA, MAFG, MAN2A2, MAN2B1, MANSC4, MAOA, MAP2, MAP2K3, MAP4K2, MAP4K4, MAP6D1, MAP7, MAP7D3, MAPK8IP3, MAPT, MARCHF1, MARCKSL1, MAST4, MATR3, MAX, MBD1, MBD4, MBD5, MBNL2, MBNL3, MBOAT1, MBOAT2, MBTPS1, MCM8, MCPH1, MCTP2, MCUR1, MDGA2, MDK, MEAF6, MED13, MEF2C, MEIOB, MEIS2, MEN1, METAP1D, METTL16, METTL4, METTL8, MGAT4D, MGMT, MGRN1, MIB2, MICAL1, MICAL3, MICU1, MIER1, MIER2, MIF4GD, MINAR1, MIS18A, MKI67, MKKS, MKS1, MLIP, MLLT10, MMAB, MME, MMP11, MNMIP1, MORC2, MORN4, MOSPD1, MPC1, MPHOSPH6, MPZL1, MPZL3, MRPL10, MRPL30, MRPL49, MRPS16, MRPS18A, MRTO4, MSH5, MSRA, MTA1, MTA3, MTERF1, MTERF3, MTFMT, MTFR1, MTG1, MTG2, MTHFR, MTIF2, MTMR10, MTMR7, MTRR, MTSS1, MTUS1, MUC19, MXD4, MYBPC3, MYCBP2, MYL6, MYO1C, MYO9B, MYSM1, MYT1, MYT1L, NAA16, NAA60, NAALAD2, NABP2, NAGK, NAP1L1, NAPA, NARS2, NBEAL2, NCAM1, NCOA1, NCOA6, NCOA7, NDEL1, NDOR1, NDRG4, NEB, NECAP2, NEK1, NEK10, NEK4, NEO1, NFASC, NFIX, NFYA, NFYC, NGLY1, NID2, NIF3L1, NIN, NLGN1, NME3, NOCT, NOL12, NOP58, NPAS3, NPFFR2, NPHP3, NPHP4, NQO2, NRK, NRP2, NRXN2, NSD2, NSMCE4A, NSMF, NUDT13, NUDT16L1, NUDT22, NUDT6, NUP153, NUP42, NUP62CL, ODAD1, ODAD4, ODF2L, OGFOD3, OLFML2A, ORC4, ORMDL1, OSBPL8, OXNAD1, P2RX2, P2RX4, P4HA2, PAF1, PAFAH2, PAK3, PAK5, PALLD, PAN2, PAN3, PAQR6, PARD3, PATJ, PAX6, PBLD, PBX4, PCBP3, PCCA, PCDH15, PCDH17, PCGF6, PCNT, PCNX1, PCNX3, PDCD11, PDE1C, PDF, PDGFC, PDLIM5, PDP1, PEAK1, PEAR1, PEX10, PEX11G, PEX14, PEX5L, PFDN6, PFKFB2, PGGHG, PHF14, PHF2, PHF20, PHF21A, PHF3, PHKA1, PHKG2, PHLDB1, PHOSPHO1, PICALM, PIDD1, PIGQ, PIGS, PIGZ, PIK3C2B, PIP5K1B, PIP5K1C, PISD, PITRM1, PKD1, PKDCC, PKIG, PKM, PKN2, PLA2G15, PLA2G4A, PLAGL1, PLCB2, PLCB4, PLCG1, PLD1, PLEKHA1, PLEKHA6, PLEKHD1, PLGRKT, PLIN3, PLOD2, PLPP1, PLPP2, PMVK, PNKP, PNP, POC5, PODN, POGLUT1, POGZ, POLI, POMT1, POSTN, POU2AF3, PPA2, PPCDC, PPFIA1, PPFIA4, PPIC, PPIL2, PPIP5K2, PPM1M, PPP1R13B, PPP1R1A, PPP1R42, PPP1R9A, PPP2R1B, PPP3CB, PPP4R4, PPP6R2, PPRC1, PPWD1, PREPL, PRIMPOL, PRKAG2, PRMT7, PRP4K, PRPF40B, PRR14L, PRSS33, PRX, PRXL2A, PSMB2, PSMC5, PSMD13, PTBP1, PTCH1, PTGR3, PTK2, PTPN13, PTPRD, PTPRJ, PTS, PUM2, PUSL1, PWWP3B, PXMP2, PYCR2, PYM1, QPRT, QRICH1, QRSL1, QSOX2, QTGAL, QTMAN, R3HDM1, R3HDM2, RAB11FIP5, RAB3IP, RAB9A, RABEPK, RAD52, RALGAPA1, RALGPS2, RALY, RALYL, RASA2, RASGRP4, RASSF7, RB1CC1, RBBP9, RBFOX2, RBL1, RBM17, RBM23, RBM26, RBM39, RBM42, RBM5, RBM6, RBMX, RCBTB1, RCBTB2, RCC2, RCCD1, RECK, RECQL4, RESF1, REXO1, REXO2, RFFL, RFX2, RGS11, RGS7BP, RHBDD2, RHOF, RHOT1, RIC8B, RIMKLB, RIMS1, RIMS3, RIN2, RIPOR1, RIPOR2, RMDN2, RNASE13, RNF111, RNF121, RNF122, RNF123, RNF135, RNF14, RNF144A, RNF146, RNF149, RNF167, RNF181, RNF223, RNF25, RNF38, RNF4, ROBO1, ROGDI, RPAIN, RPE, RPE65, RPL13A, RPL30, RPRD2, RPS6KL1, RPTOR, RPUSD3, RRP1B, RSPH1, RSRC2, RSRP1, RTKN, RTN3, RUFY2, RUNDC3A, RUSC1, RUSC2, RUVBL2, RWDD2B, S100A5, S100PBP, SACM1L, SAMD10, SAMHD1, SAR1B, SBF1, SCAP, SCARF1, SCG5, SCLY, SCMH1, SCML1, SCN1A, SCN3B, SCN4B, SCRN3, SDCCAG8, SDHAF2, SDR39U1, SDR42E1, SEC16B, SEMA6C, SEPTIN4, SEPTIN6, SERAC1, SESN2, SETD4, SF3A1, SF3B1, SFPQ, SGIP1, SGK1, SGSM2, SH2D5, SH2D6, SH3BGRL2, SH3GLB2, SH3RF2, SH3YL1, SHISA5, SHMT1, SHROOM4, SIPA1, SIPA1L1, SIRT4, SIRT5, SIRT7, SLC16A14, SLC16A5, SLC17A5, SLC17A7, SLC18A1, SLC22A23, SLC22A5, SLC25A29, SLC25A33, SLC25A51, SLC27A1, SLC29A1, SLC2A9, SLC35B3, SLC35D2, SLC35E2B, SLC35F6, SLC37A4, SLC38A6, SLC39A11, SLC39A14, SLC46A3, SLC4A11, SLC4A7, SLC67A2, SLC68A1, SLC6A13, SLC75A1, SLC7A11, SLC7A6, SLC9B2, SLK, SLTM, SMAD2, SMAD4, SMARCA2, SMIM3, SMPD2, SMS, SMTNL2, SMYD4, SNAPC1, SNCA, SNRK, SNRPA1, SNRPB, SNRPB2, SNRPE, SNRPN, SNX4, SON, SORBS1, SORBS2, SOX5, SPATA6L, SPATA7, SPDYA, SPG11, SPIDR, SPOPL, SPPL2A, SPSB3, SPTBN1, SRCAP, SRCIN1, SRGAP1, SRRM2, SRSF2, SRSF5, SRSF7, SSBP2, SSC4D, SSH1, ST18, ST3GAL2, ST3GAL6, ST6GALNAC2, ST8SIA5, STAG3, STARD10, STARD8, STAU1, STEAP1, STIM1, STK11, STK25, STK32A, STK38, STN1, STPG1, STRADB, STX3, STYXL1, SUGP2, SULF1, SUZ12, SYNC, SYNCRIP, SYNE1, SYNJ1, SYNPO2, SYT1, SYT14, SYT16, SYT7, SYTL2, SZT2, TACC3, TAF1A, TAF1D, TAF5L, TAFA4, TANC1, TANGO2, TAOK2, TASOR2, TASP1, TBC1D12, TBC1D23, TBC1D24, TBC1D31, TBC1D32, TBC1D7, TBC1D8, TBCE, TBL1X, TCEANC, TCERG1L, TCF25, TCF7, TCN2, TCP11, TDP1, TENM4, TENT2, TESK2, TFB2M, TFDP1, TGFB2, TGFBR3L, THAP1, THUMPD2, TIA1, TIAL1, TIAM2, TIE1, TIMMDC1, TIMP4, TJAP1, TJP2, TLK2, TM9SF4, TMC7, TMC8, TMEFF1, TMEM117, TMEM120B, TMEM135, TMEM145, TMEM161B, TMEM170A, TMEM184B, TMEM216, TMEM25, TMEM39B, TMEM44, TMEM68, TMEM86B, TMEM87A, TMEM87B, TMEM8B, TMEM9, TMEM94, TMX2, TMX3, TNFRSF11A, TNFSF13B, TNIP1, TNN, TNNI3, TNNT1, TNS1, TNS3, TOM1, TOM1L2, TOMM20L, TONSL, TOR3A, TP53I11, TPD52L2, TPGS2, TPM2, TPP2, TPST1, TPX2, TRA2A, TRAF1, TRAF3IP2, TRAF3IP3, TRAPPC12, TRAPPC13, TRAPPC2L, TRIM2, TRIM9, TRIOBP, TRIP13, TRIQK, TRMT10A, TRMT9B, TRNAU1AP, TROAP, TRPC1, TRPM2, TRPM4, TRPS1, TRPV2, TRRAP, TSEN15, TSLIG3A, TSPAN2, TSTD2, TTC21B, TTC31, TTC38, TTC7A, TTF1, TUBGCP2, TUBGCP6, TUFT1, TULP3, TUT4, TXN2, TXNL1, TYK2, TYRO3, TYW3, UAP1, UBAP1, UBE2D4, UBE2F, UBE2K, UBE3A, UBLCP1, UBN1, UBQLN1, UBQLN4, UBR2, UBR5, UBTF, UBXN11, UCHL5, UCK2, UCKL1, UCMA, UFSP2, ULK1, ULK2, UNC80, UPF3A, UROS, USP16, USP20, USP34, USP37, USP40, USP54, USP7, USP9X, VAPA, VARS2, VENTX, VEZF1, VEZT, VGLL3, VIPR1, VLDLR, VPS13A, VPS33B, VPS41, VSIG4, VTA1, VWA5A, WARS2, WASF3, WDR17, WDR25, WDR27, WDR36, WDR73, WDR83OS, WDSUB1, WDTC1, WFDC3, WIPF2, WNK2, WNT10B, WSB1, WSCD2, XPO1, XPOT, XRCC1, XRN1, XRRA1, YIPF2, YTHDC2, YWHAE, ZBTB17, ZBTB26, ZBTB35, ZBTB46, ZC3H11A, ZC3H13, ZC3H7A, ZCCHC2, ZCRB1, ZCWPW1, ZDHHC12, ZFP1, ZFP62, ZHX1, ZKSCAN5, ZMYM4, ZNF106, ZNF133, ZNF169, ZNF182, ZNF184, ZNF185, ZNF202, ZNF239, ZNF25, ZNF280D, ZNF316, ZNF318, ZNF322, ZNF33B, ZNF354A, ZNF366, ZNF385A, ZNF397, ZNF408, ZNF432, ZNF438, ZNF446, ZNF462, ZNF470, ZNF473, ZNF484, ZNF496, ZNF512, ZNF512B, ZNF532, ZNF582, ZNF592, ZNF644, ZNF655, ZNF668, ZNF672, ZNF687, ZNF7, ZNF782, ZNF789, ZNRF1

Column: NIHMS2051748-supplement-Supp_Tab___Fig.xlsx-Supplemental_Table_S1-Unnamed_29
Genes (1321): AAK1, ABCC4, ABCC5, ABCC8, ABCG4, ABHD1, ABHD14A, ABHD14B, ABHD16A, ABI1, ABI2, ABLIM2, ABRAXAS1, ACAA1, ACAN, ACBD4, ACCS, ACIN1, ACOT13, ACP1, ACSF2, ACSF3, ACTN4, ACTR1B, ACVR1, ADA2, ADAM15, ADAM22, ADAMTS13, ADAMTS19, ADAMTS20, ADAMTSL2, ADCK1, ADCK2, ADCYAP1, ADGRG6, ADGRL1, ADGRL2, ADGRL3, ADH5, ADORA1, ADPRH, AFDN, AFF1, AFF4, AFG1L, AFMID, AGAP1, AGFG1, AGO1, AHSP, AIF1, AIFM3, AIG1, AIMP1, AK6, AKAP3, AKT1S1, ALAS1, ALDH16A1, ALDH3B1, ALG9, ALOX5AP, AMMECR1L, ANAPC2, ANKRD13B, ANKRD13C, ANKRD24, ANKRD29, ANKRD34B, ANKRD42, ANKRD6, ANKRD65, ANXA9, AP1AR, AP1S3, AP4B1, APBB1, APH1B, APIP, APMAP, APOO, APRT, AREL1, ARF4, ARFGAP1, ARHGAP17, ARHGAP25, ARHGAP35, ARHGAP5, ARHGEF11, ARHGEF25, ARHGEF6, ARID4B, ARL15, ARL6IP4, ARMCX4, ARNT, ARRB2, ARVCF, ASAH1, ASAP1, ASB13, ASIC3, ASMTL, ASPH, ASPSCR1, ASTN2, ATAD1, ATE1, ATF6B, ATF7IP, ATF7IP2, ATG101, ATG13, ATG16L2, ATG2A, ATG5, ATG7, ATL2, ATM, ATOSA, ATP11B, ATP11C, ATP1A2, ATP2B2, ATP5F1C, ATP9B, ATR, ATXN2, ATXN2L, ATXN7, ATXN7L1, AUH, AZIN2, B3GALNT1, B3GAT3, BAIAP2L2, BAX, BBS1, BBS4, BBS9, BCAN, BCAS1, BCAT2, BEND7, BET1L, BFAR, BICD1, BMP2K, BMPER, BOC, BPNT1, BRCA1, BRD2, BRF1, BSG, BTBD19, BTC, BTD, BUD31, C2CD5, CA14, CABIN1, CACNA1A, CACNA1G, CACNB1, CALD1, CALR3, CALU, CAMK2G, CAMKK2, CAPS2, CARF, CASP8, CAST, CASTOR1, CATSPERG, CBARP, CBFA2T3, CBFB, CBL, CBLB, CCAR1, CCDC106, CCDC12, CCDC125, CCDC136, CCDC138, CCDC150, CCDC158, CCDC171, CCDC18, CCDC181, CCDC25, CCDC30, CCDC66, CCNH, CCNT2, CCP110, CCRL2, CD2BP2, CD47, CD59, CD81, CD83, CDC45, CDH11, CDK14, CDK5, CDKAL1, CDKN3, CELF1, CELF3, CELF4, CEP104, CEP126, CEP170, CEP19, CEP290, CEP57L1, CEP63, CEP78, CFAP210, CFAP251, CFAP46, CFAP70, CFAP74, CHD1L, CHD6, CHEK2, CHERP, CHKA, CHODL, CHPT1, CHRDL1, CHST1, CHST10, CHST15, CIITA, CIPC, CIRBP, CKMT1A, CLGN, CLN3, CLN8, CLOCK, CLP1, CMC2, CMSS1, CNIH3, CNNM1, CNTFR, COASY, COG1, COG6, COL11A2, COL13A1, COL5A3, COQ8A, CPNE3, CPSF6, CPSF7, CRACD, CRCP, CREB1, CREB3, CREBZF, CRTC1, CRTC3, CSNK1D, CSTF1, CTNNA3, CTSV, CUL3, CUL9, CUTC, CWC27, CWF19L1, CXCL12, DAG1, DCAF6, DCAF8, DCBLD2, DCTN5, DCUN1D2, DCUN1D5, DDHD2, DDR1, DDX11, DDX39B, DDX55, DDX59, DECR2, DENND4C, DENND6B, DEPDC1, DESI2, DGCR2, DHDH, DHRSX, DHTKD1, DHX30, DHX32, DHX57, DHX9, DICER1, DIP2A, DIS3L2, DLC1, DLEC1, DLGAP4, DMPK, DMXL1, DNAJB12, DNAJC10, DNAJC15, DNAJC6, DNAL1, DNM1L, DOCK3, DPH7, DPY19L1, DPY19L2, DRAP1, DRC12, DSN1, DST, DTNA, DTNB, DUOX1, DUSP11, DUSP22, DYNC2LI1, DZANK1, DZIP1L, DZIP3, ECHDC2, EDC4, EDEM1, EEF1AKMT3, EFCAB11, EFCAB8, EFEMP1, EGFL7, EIF2AK1, EIF2B3, EIF2D, EIF4E2, EIF4G3, ELAPOR1, ELAVL2, ELMO1, ELMO2, ELN, ELOVL2, ELOVL7, ELP2, EMC1, EMID1, EMSY, ENKUR, ENOX1, ENPP2, ENPP4, ENTR1, ENY2, EP400, EPB41L2, EPHB6, EPS15L1, ERICH2, ERLEC1, ESCO1, ETF1, ETV4, ETV7, EVI5, EVI5L, EVL, EXD3, EXOC3, EXOC3L1, EXOC5, EXOSC9, EXTL1, EYA4, FABP4, FAHD2B, FAM110A, FAM131C, FAM13B, FAM161A, FAM168A, FAM178B, FANCG, FANK1, FARP2, FASTKD2, FASTKD3, FBRSL1, FBXL19, FBXL2, FBXO21, FBXO6, FBXW4, FCGRT, FCHO1, FCSK, FGF1, FHIT, FHOD3, FIG4, FKTN, FLNA, FLNB, FLYWCH1, FOXH1, FOXN3, FRYL, FSIP1, FUBP3, FXYD7, G6PC3, GABBR1, GAK, GALK2, GARNL3, GAS7, GDPD5, GEMIN7, GEMIN8, GFAP, GFOD2, GFRA1, GFRA2, GGACT, GGCX, GLB1L, GLRX2, GLT1D1, GLT8D1, GLUL, GMNN, GNG8, GNL3, GNPTAB, GOLGA1, GOLPH3L, GOSR1, GOSR2, GPAA1, GPHN, GPR162, GPR173, GPR180, GPRC5C, GRHL1, GRHPR, GRIK1, GRIN1, GRK4, GSG1L, GSR, GTF2I, GTF3A, GTF3C5, GTPBP1, GTSE1, GULP1, HBS1L, HDX, HEPACAM2, HERC4, HESX1, HFE, HFM1, HGS, HIVEP2, HMBS, HMCN1, HMGCLL1, HMGCS1, HMGN1, HNRNPA2B1, HNRNPC, HNRNPDL, HNRNPLL, HOMER1, HP1BP3, HSD17B7, HSD17B8, HSF2, HSPG2, HYCC1, HYCC2, HYKK, HYOU1, ICA1, IDE, IDH1, IDH3G, IFFO2, IFNAR2, IFT122, IFT25, IFT57, IFT81, IFT88, IGF2BP3, IGSF5, IK, IL10RB, IL11RA, IL16, IL17B, IL1R1, IL6ST, ILF3, IMMP1L, INPP4B, INPP5E, INPP5K, INTS8, IPO9, IRAG2, IRF7, ISOC2, ITCH, ITGA2B, ITGB1BP1, ITPK1, IWS1, IZUMO4, JADE1, JAM2, JAML, JOSD2, KAT6B, KATNBL1, KBTBD3, KCNC2, KCNC4, KCNH7, KCNMA1, KCNN1, KCNN2, KCNQ2, KCNQ4, KCNS3, KDM8, KIF13A, KIF16B, KIF23, KIFAP3, KLC2, KLHDC1, KLHL17, KLHL26, KLHL32, KLHL8, KMT2A, KMT2C, KMT5B, KPTN, KRI1, KRIT1, LAMA5, LAMB4, LAMTOR3, LARP4, LDLRAD4, LETMD1, LIG3, LIMA1, LIMK2, LINGO2, LINS1, LLGL2, LMBR1L, LMF1, LNPK, LRCH2, LRP2BP, LRRC23, LRRC36, LSS, LUC7L, LUC7L3, LUZP1, LUZP2, LYRM4, LZIC, MAB21L3, MACROD2, MADD, MAGED1, MAN2A2, MAN2B1, MANBAL, MAP1A, MAP2, MAP2K3, MAP2K4, MAP4, MAP4K2, MAP7D1, MAPK8IP3, MAPK9, MARCHF8, MARK3, MAST4, MATCAP1, MAU2, MAX, MBD1, MBD5, MBNL1, MBOAT2, MBP, MBTD1, MBTPS1, MCM7, MCM8, MCPH1, MCRS1, MCU, MDFIC, MDK, MDM4, MEAK7, MECR, MED1, MED12L, MED13, MEDAG, MEF2C, MEGF11, MEGF6, MEI4, MEMO1, MEN1, METTL17, METTL21A, MFN2, MFSD11, MFSD8, MICAL1, MIDN, MITF, MLIP, MMP14, MNMIP1, MOB4, MOBP, MORN2, MORN4, MOSPD2, MPG, MPND, MPZL2, MRPL1, MRPL10, MRPL22, MRPL39, MRPL42, MRPL48, MRPS10, MRPS17, MRTO4, MSI1, MSRA, MST1, MTERF1, MTERF3, MTIF2, MTMR2, MTO1, MTR, MTRF1, MTRR, MUC19, MUS81, MXRA8, MYCBP2, MYCBPAP, MYL6, MYO16, MYO19, MYO6, MYO9A, MYOM1, MYSM1, MZF1, NAA16, NAA25, NAB1, NABP2, NAGK, NALCN, NAP1L1, NAPA, NARS1, NAXD, NBEA, NBEAL2, NCALD, NCAPG2, NCLN, NCSTN, NDRG2, NDRG3, NDRG4, NDUFAF5, NDUFB11, NDUFS4, NDUFV2, NECAP2, NFAT5, NFE2L2, NFU1, NFX1, NFXL1, NFYC, NID2, NIF3L1, NKAIN3, NKD1, NLGN1, NMT2, NOD2, NOSTRIN, NPDC1, NPHP4, NPM1, NQO2, NR1D1, NR3C1, NRG1, NRSN1, NSD1, NTM, NTMT2, NUB1, NUDCD1, NUDT13, NUP42, NUP62CL, NVL, OAT, OBSL1, OCIAD2, ODAD1, ODAD2, ODAD4, OFD1, OGFOD1, OLFML2B, OPALIN, ORC3, ORMDL1, OSBPL3, OSBPL6, OSBPL7, OSTC, OTOS, OTULIN, OXNAD1, OXSR1, P2RX2, PABPC4, PACRGL, PALM2AKAP2, PAM, PAN2, PARD3B, PARVG, PBRM1, PCTP, PDCD6IP, PDF, PDGFRA, PDK2, PDLIM5, PDLIM7, PDPR, PDRG1, PECAM1, PELI1, PELI2, PER2, PEX1, PEX10, PEX11G, PEX6, PFKL, PHF11, PHF12, PHF20, PHKB, PHLDB1, PHYKPL, PIDD1, PIEZO1, PIGO, PIGV, PIK3C2B, PIP5K1A, PIP5K1C, PITPNM2, PKP4, PLA2G4A, PLA2G4E, PLCG1, PLCH1, PLCL1, PLD5, PLEKHA5, PLEKHJ1, PLK5, PLPP2, PM20D1, PMS2, POC1B, PODXL2, POLA2, POLD1, POLR1G, POLR2I, POR, PPAN, PPCDC, PPFIA1, PPIH, PPIL2, PPIP5K1, PPOX, PPP1R12B, PPP1R13B, PPP1R16A, PPP1R3E, PPP1R9A, PPP6R2, PRADC1, PRDM2, PRDM8, PRKAA1, PRKX, PRMT3, PRMT7, PROCA1, PRP4K, PRPF18, PRPF40A, PRR19, PRRT2, PRXL2C, PSEN2, PSMA3, PSMC5, PTBP1, PTCD3, PTK2, PTN, PTP4A3, PTPA, PTPN13, PTPN2, PTPN23, PTPRK, PTPRM, PTPRN, PTPRR, PTPRU, PTS, PUDP, PUM1, PUS3, PUSL1, PWWP3B, PXK, PXN, QPRT, QRICH1, QTGAL, QTMAN, QTRT1, R3HDM1, RAB24, RAB27A, RAB28, RAB2B, RAB3IP, RAB40B, RAB9A, RABEPK, RALGAPA1, RALGPS1, RALY, RANBP3, RANBP6, RAP1GAP, RASA4B, RASGRP4, RBBP5, RBL1, RBL2, RBM23, RBM39, RBM41, RBM6, RCBTB1, RCC2, RCN3, RELCH, RELN, RESF1, REV3L, RGMA, RGS19, RGSL1, RHCG, RHOF, RIC8B, RIMBP2, RIMKLA, RIMS1, RIMS3, RINT1, RIOX2, RIPK2, RMDN2, RMND5B, RNASEH2B, RNASET2, RNF14, RNF157, RNF167, RNF181, RNF223, RNPC3, RPAP2, RPGR, RPL19, RPN1, RPRD1B, RPS24, RRP8, RSPH1, RSPH3, RSRC2, RTN4, RTTN, RUSC2, RWDD2B, RYR2, RYR3, S100A1, S100A6, SACS, SAFB2, SAMD13, SAP130, SARNP, SCAP, SCLY, SCMH1, SEC14L2, SEC16B, SEC22C, SEC31A, SECISBP2, SEMA3G, SEMA6C, SENP7, SERAC1, SERPINA6, SETDB2, SETX, SFPQ, SFXN2, SGF29, SGIP1, SGK2, SGMS1, SGO2, SH2D5, SHANK2, SHARPIN, SIAE, SIAH1, SIRAL2, SIRT7, SKAP1, SLA2, SLC12A3, SLC13A5, SLC15A4, SLC20A1, SLC22A23, SLC25A20, SLC25A21, SLC25A26, SLC25A42, SLC26A6, SLC26A7, SLC2A10, SLC35A1, SLC35B3, SLC35F3, SLC37A1, SLC38A9, SLC39A12, SLC49A3, SLC4A11, SLC5A6, SLC67A2, SLC68A1, SLC6A12, SLC6A9, SLC7A14, SLC8A1, SLC9B2, SLCO1A2, SLTM, SLX4, SMAD7, SMARCA2, SMC1A, SMPDL3A, SNAP25, SNAPC1, SNAPIN, SNRPN, SNTA1, SNTG1, SNX11, SNX14, SNX32, SNX4, SORBS2, SORL1, SOX6, SP110, SP140, SPAG16, SPATA13, SPATA17, SPATA18, SPATA20, SPATA6L, SPOCK3, SPOP, SPOPL, SPPL2A, SPRED3, SPTAN1, SPTBN2, SPTSSB, SQOR, SREK1, SRPK2, SRRM1, SRSF12, SRSF2, SRSF5, SRSF7, SSBP1, ST3GAL2, ST3GAL3, ST3GAL6, ST6GAL1, ST6GALNAC2, ST6GALNAC4, ST8SIA5, STAB1, STAG2, STAR, STAT6, STAU1, STIM1, STIP1, STK11, STK25, STN1, STOML1, STON2, STRN4, STUM, STX10, STX1A, SUPT20H, SUZ12, SV2B, SYNE2, SYNRG, SYPL2, SYT1, SYT16, SYT2, SYTL2, SYVN1, SZT2, TAF1B, TAF1D, TAF5L, TAF9B, TAL1, TANC2, TANGO2, TAOK2, TARBP2, TARDBP, TAS1R1, TATDN3, TBC1D13, TBC1D17, TBC1D24, TBC1D5, TBC1D7, TBC1D8, TBCA, TBCE, TBL1XR1, TBX6, TCEANC, TCF25, TCF3, TCF7L2, TCIRG1, TCN2, TCP1, TCP11L2, TDP1, TENM3, TENT2, TFCP2, TFDP1, TFDP2, TFE3, TFPT, THBS2, THOC2, TIA1, TIAL1, TIE1, TINAGL1, TIPRL, TJAP1, TK2, TLE4, TMEM120B, TMEM135, TMEM145, TMEM14A, TMEM161B, TMEM178A, TMEM225B, TMEM25, TMEM259, TMEM267, TMEM50B, TMEM54, TMEM62, TMEM8B, TMEM98, TMIE, TNC, TNFAIP6, TNFRSF25, TNIP1, TNNT1, TNRC6A, TNRC6C, TOM1, TOM1L2, TOP3B, TPD52L2, TPK1, TPP2, TPX2, TRIP12, TRIT1, TRMO, TRMT2B, TRMT9B, TRO, TRPM2, TRPT1, TSC22D1, TSEN15, TSNARE1, TSR3, TSSK4, TTBK2, TTC1, TTC17, TTC21A, TTC39A, TTC8, TTYH2, TUBGCP6, TUT4, TXNL1, TYW1, U2AF1L4, UBA52, UBAP1, UBE2F, UBE2I, UBE3A, UBE3B, UBR2, UBXN11, UBXN8, UCHL5, UCKL1, UFM1, UNC13A, UNC13C, UNC79, UNC80, UPF3A, URB1, USF2, USP10, USP34, USP40, USP45, USP5, UTP25, VCL, VGLL3, VIPR1, VIT, VPS13C, VPS16, VPS36, VPS52, VSTM2A, VSTM4, VTI1A, WDR13, WDR33, WDR37, WDR62, WDR73, WDR89, WDR90, WIPI2, WNK2, WNT10B, XKRX, XPA, XPNPEP3, XRCC1, XRCC5, XRRA1, YARS1, YBX1, YEATS2, YIPF1, YWHAE, ZBBX, ZBTB35, ZBTB38, ZBTB49, ZC3H14, ZC3H7A, ZC3HC1, ZCCHC14, ZCWPW2, ZDHHC15, ZDHHC23, ZFAND6, ZFC3H1, ZFHX4, ZFP14, ZFP69B, ZFYVE16, ZHX3, ZMYM1, ZNF106, ZNF134, ZNF169, ZNF184, ZNF207, ZNF260, ZNF280D, ZNF322, ZNF341, ZNF362, ZNF365, ZNF428, ZNF446, ZNF45, ZNF470, ZNF484, ZNF496, ZNF512B, ZNF514, ZNF529, ZNF532, ZNF592, ZNF609, ZNF614, ZNF618, ZNF655, ZNF668, ZNF697, ZNF711, ZNF746, ZNF75D, ZNF76, ZNF789, ZNF821, ZNRF1, ZSCAN2, ZSCAN23, ZSWIM8, ZZZ3

Column: NIHMS2051748-supplement-Supp_Tab___Fig.xlsx-Supplemental_Table_S2-Unnamed_2
Genes (51): ARID3A, CERS5, CHD2, CUX1, DHX36, DMAP1, DMRTC2, EBF1, EP300, ETV7, FBXL19, FOXN3, FOXO4, GABPA, GATA1, GFI1, HIVEP2, IRX3, JAZF1, MAFA, MAFK, MAX, MEF2A, MEF2C, MEIS2, MEIS3, MORN1, NFAT5, NFE2L2, NFYB, NKX3-1, NKX3-2, NR2F1, NR5A1, NRF1, PAX5, PDX1, POLR2A, PRDM9, SOX10, SOX21, SOX5, TBX15, TF, TFCP2L1, THOC2, YY1, ZBTB33, ZEB1, ZNF263, ZSCAN10
